Paper: PMC9477967
Source: Rummagene, which extracts columns of genes from supplementary tables. Genes are given as human symbols even where the study used another organism, and not in the table's order.

Column: main.pdf-5-Unnamed_1; main.pdf-5-Unnamed_6; main.nxml--Unnamed_4; main.nxml--Unnamed_12
Caption: is performed to obtain defuzzified optimal local values of the criteria weights. As in **Table 7**  The weight coefficients of the aspects and factorsC1C2C3C4C5FactorsC11C12C13C21C22C23C24C31C32C33C34C35C36C37C41C42C51C52
Genes (5): C4A, CFI, POLR3F, SERPINB1, WHRN

Column: main.pdf-5-Unnamed_7; main.nxml--Unnamed_5; main.nxml--Unnamed_13
Genes (5): C5, CFI, MIEN1, SERPINB1, WHRN

Column: main.pdf-8-Unnamed_0; main.nxml--Unnamed_0; main.nxml--Aspects
Genes (14): C2, C3, C4A, C5, CD82, CDK5RAP1, CKLF, MIEN1, NUCLEOLIN, POLR3E, POLR3F, POLR3G, SUPT20H, TBL1XR1

Column: main.nxml--Unnamed_3; main.nxml--Unnamed_11
Genes (7): C3, CD82, CFI, NUCLEOLIN, SERPINB1, SUPT20H, WHRN

Column: main.nxml--Unnamed_9
Genes (9): C2, C4A, C5, CDK5RAP1, MIEN1, NUCLEOLIN, POLR3G, SUPT20H, TBL1XR1

Column: main.nxml--Unnamed_10
Genes (6): C2, CDK5RAP1, CFI, CKLF, SERPINB1, WHRN
